Source: Rummagene, which extracts columns of genes from supplementary tables. Genes are given as human symbols even where the study used another organism, and not in the table's order.

Genes (84): CLCF1, DBN1, CPXM1, CILP, CD248, RRAD, MYC, SPSB1, THBS2, FLNC, PRRX2, FAM131A, ERF, GAS7, ANGPTL4, EFHD1, CTHRC1, ALAS2, JOSD1, SEMA4B, EPHA2, TNFRSF1A, ODC1, RELB, LMNA, COL16A1, DUSP14, SSC5D, DCUN1D3, COMP, SERPINH1, ITGA5, TNFRSF21, TIPE3, FKBP11, TP53INP2, SERPINE2, ISG20, COL18A1, SFN, SPHK1, TTYH3, DUSP5, CDH3, COL14A1, GCNT3, EBF1, PLEKHA4, MIDN, SLC7A1, SULF2, SBNO2, RFX1, SPACA6, COL7A1, CNTNAP1, RRP12, SERPINA3, EDC4, LARP6, PFKP, SLN, CCDC3, SERPINE1, NAB2, DIO2, SERPINF1, FHL2, BACE2, COL1A1, CNN1, RFX2, ANK2, NOTCH3, VMP1, OAF, PPRC1, SFRP2, FRMD8, FBLN2, COL15A1, CDR2L, SERTAD1, FOXC1
Column: CAS-114-281-s008.xlsx-Sheet_1-Supplementary_Table_2_Gene_transcripts_identified_both_by_Cox_model_and_Random_Forest_algorithm
Caption: of 100 genes, with an average cross‐validation MCC of 0.118 (95% CI, 0.111–0.125; Figure **S2**)  Table S2  Click here for additional data file

Paper: PMC9807507
